Paper: PMC6878991 (part 3 of 3)
Gene lists read by software from the paper's tables and supplementary files (Rummagene). Names were converted to human gene symbols, whatever the organism studied; row order is not kept.

Column: NIHMS1543783-supplement-6.xlsx-B_-_Mature_Chromatin-Unnamed_1
Caption: of 593 proteins enriched on nascent DNA and 101 proteins enriched in matured chromatin (**Tables S3A**)
Genes (62): AAAS, AATF, AHCTF1, CEBPZ, CENPV, DDX31, DDX54, EBNA1BP2, EMD, H1-0, H1-10, H2AC25, H2AZ1, HSPB8, IMP3, LBR, LEMD2, LEMD3, LMNA, LMNB1, LMNB2, MAK16, MCM3AP, NCOA5, NDC1, NOC3L, NOL10, NOL6, NSA2, NUP35, NUP54, NUP58, NUP85, NUP93, NUP98, PDCD11, PDIA6, PRDX4, PUM3, RAB14, RBP2, RPF1, RPF2, RPN1, RRP1B, RRS1, SACM1L, SLTM, SRPRA, SRPRB, SUN1, SUN2, SYNE2, TECR, TPR, UTP15, UTP23, UTP3, VAPA, WDR43, WDR46, ZNF22
